Gene lists read by software from the paper's tables and supplementary files (Rummagene). Names were converted to human gene symbols, whatever the organism studied; row order is not kept.

Genes (9): C12orf57, C2, C3, C4A, C5, C6, C7, C9, SUPT20H
Column: 41438_2020_Article_333.nxml--No
Caption: on the basis of karyotyping and flow cytometry (Fig. 6, Supplementary Figs. 3 and **4**)  Thirteen floral morphological characteristics and the corresponding measurementC1C2C3C4C5C6C7C8C9C10C11C12C13

Paper: PMC7326996
